Paper: PMC12820915
Source: Rummagene, which extracts columns of genes from supplementary tables. Genes are given as human symbols even where the study used another organism, and not in the table's order.

Column: ECI-56-e70141-s001.docx-2-Name
Genes (9): CCL2, IRS2, ANGPTL8, COL3A1, PPIA, IRS1, LEP, ANGPTL4, COL1A1
